Paper: PMC5770800
Source: Rummagene, which extracts columns of genes from supplementary tables. Genes are given as human symbols even where the study used another organism, and not in the table's order.

Column: fped-05-00287.nxml--HGNC_gene_symbol
Caption: are now more than 20 genes that if mutated may lead to NPHP (Table **3**)  Genetic classification of NPHP, its related disorders and the key insights obtainedNPHP1NPHP2NPHP3NPHP4NPHP5NPHP6NPHP7NPHP8NPHP9NPHP10NPHP11NPHP12NPHP13NPHP14NPHP15NPHP16NPHP17NPHP18NPHP19NPHP20JBTS3NPHPL1
Genes (25): AHI1, ANKS6, ATXN10, CC2D2A, CEP164, CEP290, CEP83, DCDC2, GLIS2, IFT172, INVS, IQCB1, MAPKBP1, NEK8, NPHP1, NPHP3, NPHP4, RPGRIP1L, SDCCAG8, SLC41A1, TMEM67, TTC21B, WDR19, XPNPEP3, ZNF423

Column: fped-05-00287.nxml--NPHP_type
Genes (22): AHI1, ANKS6, CEP164, CEP290, CEP83, DCDC2, GLIS2, IFT172, INVS, IQCB1, MAPKBP1, NEK8, NPHP1, NPHP3, NPHP4, RPGRIP1L, SDCCAG8, TMEM67, TTC21B, WDR19, XPNPEP3, ZNF423
